Paper: PMC10665931
Source: Rummagene, which extracts columns of genes from supplementary tables. Genes are given as human symbols even where the study used another organism, and not in the table's order.

Column: mmc1.docx-1-Gene_Name
Genes (20): FASN HMGCR GPAM KDSR MSMO1 MOGAT2 MTTP AGPAT2 DGKQ ACACA LPIN2 SCD SQLE MOGAT1 CYP1A1 SREBF2 ELOVL5 LPIN1 SREBF1 GAPDH
